Paper: PMC7610410
Source: Rummagene, which extracts columns of genes from supplementary tables. Genes are given as human symbols even where the study used another organism, and not in the table's order.

Column: EMS118404-supplement-Supplementary_Table_8.xlsx-Suppl_Table_8-Supplementary_Table_8_Correlation_between_TFBS_density_and_GPSeq_score
Caption: all TFBSs being either strongly correlated or anti-correlated with the GPSeq score (Fig. 3l, **Supplementary Table 8**)
Genes (406): ALX3, ASCL1, ATF4, ATF7, BACH2, BARHL2, BARX1, BATF3, BCL6B, BHLHE22, BHLHE23, BHLHE40, BHLHE41, BSX, CDX1, CDX2, CEBPA, CEBPB, CEBPD, CEBPE, CEBPG, CENPB, CLOCK, CREB1, CREB3, CREB3L1, CTCF, CTCFL, CUX1, CUX2, DBP, DLX6, DMRT3, DUX4, DUXA, E2F1, E2F2, E2F3, E2F4, E2F6, E2F7, E2F8, EBF1, EGR1, EGR2, EGR3, EGR4, EHF, ELF1, ELF3, ELF4, ELF5, ELK1, ELK3, ELK4, EMX1, EMX2, EN1, EN2, EOMES, ERF, ERG, ESR1, ESR2, ESRRB, ESX1, ETS1, ETV1, ETV2, ETV3, ETV4, ETV5, ETV6, EVX1, EVX2, FEV, FIGLA, FLI1, FOS, FOSL1, FOSL2, FOXA1, FOXB1, FOXC1, FOXC2, FOXD1, FOXD2, FOXF2, FOXG1, FOXH1, FOXI1, FOXK1, FOXK2, FOXL1, FOXO3, FOXO4, FOXO6, FOXP1, FOXP2, FOXP3, GATA2, GATA3, GATA5, GATA6, GBX1, GBX2, GCM1, GCM2, GLI2, GLIS1, GLIS2, GLIS3, GMEB2, GRHL1, GRHL2, GSC, GSC2, GSX1, GSX2, HES5, HES7, HESX1, HEY1, HEY2, HIC2, HIF1A, HINFP, HLF, HLTF, HMBOX1, HNF1A, HNF1B, HNF4G, HOXA10, HOXA13, HOXA2, HOXA5, HOXB13, HOXB2, HOXB3, HOXC10, HOXC11, HOXC12, HOXC13, HOXD11, HOXD12, HOXD13, HSF1, HSF2, HSF4, ID4, INSM1, IRF1, IRF2, IRF3, IRF4, IRF5, IRF7, IRF8, IRF9, ISL2, ISX, JDP2, JUN, JUNB, JUND, KLF13, KLF14, KLF16, KLF4, KLF5, KLF9, LBX1, LBX2, LEF1, LHX2, LHX6, LHX9, LIN54, LMX1A, LMX1B, MAFF, MAFG, MAFK, MAX, MEF2A, MEF2B, MEF2C, MEF2D, MEIS1, MEIS2, MEIS3, MEOX1, MEOX2, MGA, MITF, MIXL1, MLX, MLXIPL, MNT, MNX1, MSC, MSX1, MSX2, MTF1, MXI1, MYB, MYBL1, MYBL2, MYC, MYCN, MYF6, MZF1, NEUROD1, NEUROD2, NEUROG2, NFAT5, NFATC1, NFATC2, NFATC3, NFE2, NFIA, NFIC, NFIL3, NFIX, NFKB1, NFKB2, NFYA, NFYB, NHLH1, NKX2-3, NKX2-8, NKX3-2, NKX6-1, NKX6-2, NOTO, NR1H4, NR2C2, NR2F1, NR2F2, NR3C1, NR3C2, NR4A1, NR4A2, NRF1, NRL, OLIG1, OLIG2, OLIG3, ONECUT1, ONECUT2, ONECUT3, OTX1, OTX2, PAX1, PAX3, PAX4, PAX5, PAX7, PAX9, PBX1, PBX2, PBX3, PDX1, PHOX2A, PITX3, PKNOX1, PKNOX2, PLAG1, POU1F1, POU2F1, POU2F2, POU3F1, POU3F2, POU3F3, POU3F4, POU4F1, POU4F2, POU4F3, POU5F1, POU5F1B, POU6F1, POU6F2, PPARG, PRDM1, PROP1, PROX1, PRRX1, RARA, RAX, RAX2, RBPJ, REL, RELA, RELB, REST, RFX2, RFX3, RFX4, RFX5, RHOXF1, RORA, RORB, RORC, RREB1, RUNX1, RUNX2, RUNX3, RXRB, RXRG, SCRT1, SCRT2, SHOX, SIX1, SIX2, SMAD3, SNAI2, SOX10, SOX13, SOX15, SOX21, SOX4, SOX8, SOX9, SP1, SP2, SP3, SP4, SP8, SPDEF, SPI1, SPIB, SPIC, SREBF1, SREBF2, SRF, SRY, STAT1, STAT3, TBP, TBR1, TBX1, TBX15, TBX19, TBX2, TBX20, TBX21, TBX4, TBX5, TBXT, TCF3, TCF4, TCF7L1, TCF7L2, TEAD1, TEAD2, TEAD3, TEAD4, TEF, TFAP2A, TFAP2B, TFAP2C, TFAP4, TFCP2, TFDP1, TFE3, TFEB, TFEC, TGIF1, TGIF2, THAP1, TP53, TP63, TP73, TWIST1, UNCX, USF1, USF2, VAX1, VAX2, VDR, VENTX, VSX1, VSX2, XBP1, YY1, YY2, ZBED1, ZBTB18, ZBTB33, ZBTB7A, ZBTB7B, ZBTB7C, ZEB1, ZIC1, ZIC3, ZIC4, ZNF143, ZNF24, ZNF263, ZNF282, ZNF354C, ZNF384, ZNF410, ZNF740, ZSCAN4
